Paper: PMC5546151
Gene lists read by software from the paper's tables and supplementary files (Rummagene). Names were converted to human gene symbols, whatever the organism studied; row order is not kept.

Column: v1.xml-Table_1-Gene_symbol
Genes (31): AK4, ALDH1B1, AMT, ATP11C, CLPX, CPS1, CS, CYP1A2, CYP7B1, DHTKD1, ECI1, EPHX1, ETHE1, GLDC, GLS2, HADH, HYOU1, MSRA, NDUFA10, NNT, OAT, RPL7, SARDH, SDHA, SOD2, SUCLG2, SUOX, TIMM50, UGT1A5, VDAC1, VDAC3
